Paper: PMC6179121
Gene lists read by software from the paper's tables and supplementary files (Rummagene). Names were converted to human gene symbols, whatever the organism studied; row order is not kept.

Column: kca-1-kca170018.nxml--Gene
Caption: 2 pRCC were noted and included CDKN2A, PBRM1, SETD2, KDM6A, FAT1, NF2 and CUL. (**Table 2**)  Frequency of selected pRCC-related mutations among n = 16 out of 35 patient samples in whom adequate tumor tissue DNA was extracted for whole exome sequencingMETFHCDKN2APBRM1SETD2KDM6AFAT1NF2CUL
Genes (8): CDKN2A, FAT1, FH, KDM6A, MET, NF2, PBRM1, SETD2
